Paper: PMC11087408
Source: Rummagene, which extracts columns of genes from supplementary tables. Genes are given as human symbols even where the study used another organism, and not in the table's order.

Column: 12672_2024_Article_1025.nxml-Table_1-Gene_Symbol; 12672_2024_Article_1025.nxml-Table_1-ENSENMBLE
Genes (16): HK1 SIRT1 NAT10 SQSTM1 CYBB CAST AIMP2 NCF1 RIPK1 GPX4 NAMPT AIFM1 PARP1 RNF146 MAPK8 ADPRS
